Paper: PMC5479678
Source: Rummagene, which extracts columns of genes from supplementary tables. Genes are given as human symbols even where the study used another organism, and not in the table's order.

Column: v1.xml-Table_1-Gene
Genes (73): ADAMTS5 ARMH3 BRCA2 CBL CCDC150 CCDC33 CDK2AP1 CHM COX7C CPSF2 CSMD2 DENND6B DLEC1 DNAH1 DNAH5 ELAC2 ETV6 EWSR1 EZH2 FBH1 FGF18 FLT3 FRY GLB1L GOLGA3 GSTM5 H2AC16 HDAC5 HEATR5B HECTD1 HERC2 IMPG1 INPP1 KCTD17 LILRA6 LRP5 MATR3 MMP3 MPEG1 N4BP2L2 NAP1L4 NLGN4X NRAS NSD1 NUP153 NUP210 PAPPA2 PDE1B PLXNA2 PPM1D PROS1 PTPN11 RIOK1 ROCK2 RUNX1 SCN5A SGO1 SLC25A20 SLF1 SMCHD1 SPEF2 SPTA1 TET2 TLN1 TMCO1 TNPO2 TP53 TRPV4 TXLNA VNN2 ZKSCAN8 ZNF318 ZRSR2
